Source: Rummagene, which extracts columns of genes from supplementary tables. Genes are given as human symbols even where the study used another organism, and not in the table's order.

Genes (8): THY1, MME, CD36, VCAM1, NT5E, PTPRC, CD34, ANPEP
Column: acfs-2020-00325.nxml--Unnamed_0
Caption: Therapy published a joint statement to establish minimal definitions of SVF cells and ASCs (**Table 1**)  Immunophenotypic surface markers of SVF cells and ASCsCD34CD45CD13CD73CD90CD105CD10CD36CD106

Paper: PMC7463121
